Paper: PMC8172984
Gene lists read by software from the paper's tables and supplementary files (Rummagene). Names were converted to human gene symbols, whatever the organism studied; row order is not kept.

Column: Table_1.DOCX-0-Gene_s
Caption: annotation dependent depletion (CADD), scores were considered for the analysis (For extended methodology see **Supplementary Methods**)  Click here for additional data file
Genes (16): AHNAK2, ANKS6, BCLAF3, CRTC1, DDX53, ENAH, FER1L5, FLNA, FLNC, HCFC1, IRS4, NPIPB5, PLXNB3, SLC7A7, USP17L4, ZFY
